Paper: PMC6034226
Gene lists read by software from the paper's tables and supplementary files (Rummagene). Names were converted to human gene symbols, whatever the organism studied; row order is not kept.

Column: 12936_2018_Article_2382.nxml--Days_post-infection
Caption: On day 1 post-feeding, P. falciparum DNA was detected in all mosquito midguts (Table **3**)  Detection of non-oocyst P. falciparum DNA in mosquito midguts after a blood mealD1D2D3D6D7D8D9D10
Genes (5): ACKR2, CENPX, DIO2, DIO3, UBA7
